Paper: PMC10233068
Source: Rummagene, which extracts columns of genes from supplementary tables. Genes are given as human symbols even where the study used another organism, and not in the table's order.

Column: fphar-14-1189976.pdf-6-Genes
Genes (10): CYP2B6, CYP2C19, CYP2C9, CYP2D6, CYP4F2, HLA-A, HLA-B, SLCO1B1, UGT1A1, VKORC1

Column: fphar-14-1189976.pdf-10-Gene
Genes (5): ABCG2, CYP2B6, CYP2C19, CYP2C9, CYP2D6

Column: fphar-14-1189976.pdf-11-Gene
Genes (7): CYP3A5, CYP4F2, DPYD, HLA-A, HLA-B, NUDT15, SLCO1B1
